Paper: PMC13398896
Source: Rummagene, which extracts columns of genes from supplementary tables. Genes are given as human symbols even where the study used another organism, and not in the table's order.

Column: MOL2-9999-0-s002.xlsx-Table_S2-Unnamed_1; MOL2-20-2188-s001.xlsx-Table_S2-Unnamed_1
Genes (9): APC, CTNNB1, FBXW7, FGFR2, GNAS, KRAS, PIK3CA, RET, TP53
